Source: Rummagene, which extracts columns of genes from supplementary tables. Genes are given as human symbols even where the study used another organism, and not in the table's order.

Genes (14): ABCC8, ACAT1, ALDOB, AKR1D1, ACADVL, AGXT, ALDH7A1, ADGRV1, ADAMTS13, ACADM, ARG1, ADA, ABCD1, ALPL
Column: mmc1.pdf-0-Gene

Genes (17): CASR, CCDC40, ARSB, CDH23, CCDC39, ASS1, DNAAF19, ARSA, BCKDHA, ATP6V1B1, CBS, ATP7B, ATP6V0A4, BTD, BCKDHB, ASL, CCNO
Column: mmc1.pdf-4-Gene

Genes (17): CPS1, CIB2, COL4A3, CYBB, CLDN14, CYP27B1, COL4A5, CTNS, CYP27A1, COL2A1, CPT2, CYBA, COL11A1, CFTR, COL4A4, CPT1A, CYP11A1
Column: mmc1.pdf-5-Gene

Genes (19): ETFA, F7, ETFDH, DBT, DNAAF5, DNAAF2, ESPN, F10, DUOXA2, ETFB, DCLRE1C, DUOX2, DNAH5, DNAI2, DNAI1, DNAAF1, DNAAF3, DNAH11, ELN
Column: mmc1.pdf-6-Gene

Genes (19): FBP1, GIPC3, GCH1, FOXJ1, FAH, GALNS, G6PD, GATM, G6PC1, F9, F8, GJB2, GALT, GALK1, FZD4, GCK, GCDH, GAMT, GAA
Column: mmc1.pdf-7-Gene

Genes (18): HBB, HSD11B2, HMGCL, GRHPR, IDUA, IDS, HLCS, HPS4, HPS1, GLUD1, GRXCR1, HADH, IL2RG, HADHB, HOGA1, HADHA, HSD3B7, HSD3B2
Column: mmc1.pdf-8-Gene

Genes (16): LRP5, LOXHD1, IL7R, IVD, ILDR1, KCNQ1, LMBRD1, JAK3, LHFPL5, INS, KIF11, KCNJ11, KCNE1, IYD, LRTOMT, LIPA
Column: mmc1.pdf-9-Gene

Genes (15): MSRB3, MYO15A, MITF, MMAA, MCCC2, MPI, MYO7A, MCIDAS, MMACHC, MCCC1, MMAB, MMADHC, MTRR, MTR, MTHFR
Column: mmc1.pdf-10-Gene

Genes (15): OTC, OTOG, OTOGL, NAGS, PHEX, PAX8, PCCA, NDP, PDX1, PHKA2, PCDH15, PCCB, PAH, OTOF, PAX3
Column: mmc1.pdf-11-Gene

Genes (15): POU1F1, RAG2, PHOX2B, PNPO, RET, RB1, RAG1, QDPR, RSPH4A, PHKB, PTS, PLPBP, RSPH1, RDX, PHKG2
Column: mmc1.pdf-12-Gene

Genes (15): SLC2A1, SLC39A4, SLC52A3, SCNN1A, SLC7A7, SLC19A3, SLC37A4, RSPH9, SLC52A2, SLC26A4, SLC22A5, SLC5A5, SLC26A3, SCNN1G, SCNN1B
Column: mmc1.pdf-13-Gene

Genes (17): TCN2, SPR, SOX10, TG, TRIOBP, TPRN, TMPRSS3, TAT, TBX19, TMC1, TPO, SMN1, SPAG1, STAR, TECTA, TH, TMIE
Column: mmc1.pdf-14-Gene

Genes (12): VWF, TSPAN12, ZAP70, USH1G, TSHR, USH2A, TSHB, USH1C, PTPRQ, WHRN, ZMYND10, WT1
Column: mmc1.pdf-15-Gene

Genes (14): GSS, GLB1, ASPA, ATP7A, CYP17A1, GALC, DMD, CDKL5, HEXA, DHCR7, HEXB, GUSB, CA5A, APRT
Column: mmc1.pdf-16-Gene

Genes (18): MECP2, SCN1A, PIK3CD, PIK3R1, NGLY1, NPC1, MOCS1, PLP1, TCF4, RPE65, PHGDH, SMPD1, SLC6A8, SLC25A20, SGSH, NPC2, OAT, SLC25A15
Column: mmc1.pdf-22-Gene

Genes (7): TSC1, TP53, SLC2A1, TSC2, PLPBP, TTPA, ARSA
Column: mmc1.pdf-23-Gene

Paper: PMC13788618
